Source: Rummagene, which extracts columns of genes from supplementary tables. Genes are given as human symbols even where the study used another organism, and not in the table's order.

Genes (63): ATG5 CINP ZFP90 MOCS1 FRMD6 RASGRP1 MBD3 SLC47A1 RDH16 PCM1 CCL21 TMEM45A EPN1 CERK CPTP DIAPH2 DISP1 NEURL1B SGPL1 ZNF813 LAGE3 GNB5 GEMIN8 ZSCAN25 ALG12 BNIP3 ISG20 RPS5 ZNF488 TCHHL1 MRPL17 ST18 SAMD14 SAP130 SULT4A1 LYPLAL1 TMEM9 LSM2 LRRC1 ATG7 PTP4A3 TP63 ZNF639 CALR3 PARD6G ZMYM4 ZNF93 CACNA1S TPCN2 GRHL3 BRI3 CELSR1 ZNF655 COBL CYP21A2 GUSB WDR31 RGS18 POLR1H SCN5A ADGRA2 CEP72 LIPG
Column: 1471-2164-14-789-S2.xlsx-Tabelle1-nearest_neighbour
Caption: CPAT and CPC. A total of 6,618 UTs (60.8%) showed a concordant classification (Table **2**)  Additional file 2Unknown bovine skin transcripts predicted to possess protein coding potential. Position: mapping position on the bovine genome assembly (UMD3.1); nexon: number of exons; cpat cpc: scores for coding potential [55,56]; nearest_neighbour: nearest neighbouring locus; distance_neighbour: distance of the respective transcript to the nearest neighbouring gene; Blast_human Blast_bovine: sequence similarity to human or bovine genomes identified by BLAST search; pig_FPKM nonpig_FPKM: fragments per kb per transcript per million mapped reads in pigmented and nonpigmented skin  Click here for file

Genes (2229): TFAM CYP3A4 HSD17B4 PCF11 DENND1B PGAM2 HTR4 CUTC NRIP3 VIT IL20RB KLF4 RSBN1L NHEJ1 UTP3 SERTAD4 JMJD4 ARHGEF40 HSPA4L EXOSC9 TXN RHEB PGD RASL10A FABP5 SLC29A1 RPUSD2 CSF1 IRF2BP2 NLGN1 TKTL2 GOLGA7 FLT3LG HM13 TRIM29 FSD2 BDKRB1 DYNLT5 FBXW4 DPY19L3 NOL11 ZNF112 POLI HMGB1 PRKX DENND6A RPS26 AANAT BCAT1 CRCT1 FEM1A USP31 USPL1 TRIM28 LIN7A CCNO ZFP1 TBX20 ANKRD16 SLC25A1 CD83 CHST2 HHIP PIGN CCDC85C PSMA5 PLEKHA1 DSC3 AKAP8 GLYAT GSPT2 PCMT1 GABRR1 SLC33A1 HACD1 EDEM1 UBE2T AMPD2 GRHL1 SIAH2 SCYL2 FIGNL2 CHST6 N4BP3 INPP5D CNOT6L GDAP1L1 KDM8 FERMT1 SLC29A3 CHST1 FARS2 ISOC1 ARSB HNRNPA0 ID2 SATB2 STAT1 VPS13D PALM2AKAP2 GINS1 SARAF VLDLR MTMR12 SAMM50 DNAJC13 EMP2 DGAT2 S100A7 TRPS1 MSRB2 EMD LMO2 CYP39A1 SNX10 GK5 EFNA2 TUBG2 CCDC68 MCC MCHR1 FRMPD3 ITGA3 UBLCP1 MOCS2 TLCD2 ZNF217 CWF19L2 OVOL2 FUZ BTBD1 ATG5 TSTD1 TRPM6 CCDC43 SH3TC2 AADAT OPRD1 SUSD1 TNK1 AP1B1 DNAJB6 CDH11 RASGRF2 FUS KIAA0232 MIF RNF187 TSPYL4 CDC42BPB IFNA16 ARB2A PGM5 ZNF683 SPRY2 BCL11A WBP4 DUSP22 METTL14 CXXC5 CCDC91 AR NFKB2 FBXL4 YWHAB MYO10 CYP2J2 RB1CC1 GALNT11 DTD1 PFKP SLC39A2 FRMD6 PAXIP1 PGLYRP3 NKAIN3 TFCP2L1 EGFR TBC1D10A EVL EPB41L2 GRHPR TEKT2 ATR SOS2 ARL4D FYTTD1 SHH HLTF TUBG1 CNPY2 PLAA S100A11 ZNF786 DAD1 MBOAT1 YIPF4 TBC1D9B P4HA2 SACK1B ALG2 BLTP3B PIM1 NPAT RABEP2 TAF8 TBC1D16 DHX15 ZNF713 TIMM8A ADO SLC38A9 ARHGEF10L CASC3 UVRAG DCX ELOA GPRASP3 NAPG HHIPL1 GPR83 ATRX MTERF1 SMPDL3A SF1 HEMK2 FOXP3 DYNC2I1 LONRF2 TMEM161B SPHK1 WDR75 VANGL1 EDA2R CLSTN1 PPP1CC YAF2 CRIM1 NUFIP1 SEMA4A SLC47A1 GABRB1 RNASEH1 DCAF1 PLA2G4F HOXC4 CMTM6 TMEM192 TTLL4 UNC5D MCRS1 CDKL4 DOCK9 ANKRD37 CHD1L GOLGA4 RUFY3 TMEM64 MYADM DUSP4 ATG2B COX4I2 CTTNBP2NL SMAD7 EIF4A2 TDRD3 FUCA2 CDC123 LDLRAD1 ID3 MUL1 ZNF175 ILF3 TGFBR2 ENAH SNRPE CHMP5 CTPS2 CDIPT SOCS1 NQO2 FBXL14 FRY CALN1 DENND2D ARRDC3 PABPC4 TMED8 OPN5 SEC24A SGCD N4BP1 BCHE SDHAF3 TWIST2 DPT TFAP2B MAPKAP1 BSX EIF5 ADAMTS16 ERBIN STMN3 INSL6 SGPL1 TMEM170B SLC44A1 PSMA6 PDCD4 EDEM2 IL15 MGLL B3GNT2 GARIN1A CPLANE2 SGMS1 VEZF1 STAU2 CDC73 EIF3F ANXA2 NR4A3 RAB18 SORD REL CCL28 RASGRP1 GPR173 MMD ATP2A2 SEC24D GOSR2 CEBPA B3GALNT1 CTSK TMEM127 APOBEC1 ILDR1 PDE8A BIRC6 SLC25A36 FBXL12 ZNF140 BTF3L4 NAB2 KPNA1 DHX40 TEX13B ASB13 SIM1 EDNRA SMG1 FBXO34 RNF20 STXBP5 CTSW KCNK12 NMUR1 KRABD3 PJA2 ZNF565 ZNF174 FAM199X NEK7 NGDN AURKC EHF GEMIN6 KCNJ16 NUDT18 TGM3 MRE11 ZNF462 SIRPD RALGPS2 COG6 BARD1 LGALS7 TMEM107 GSTM1 SSH2 KCTD1 EPHB3 HP1BP3 NUCLEOLIN FBLN5 ZNF354A DSP SNX16 ZBTB35 FGGY WAPL SGCZ GPRC5D EIF1AD SLC6A14 ABHD17B ANKRD63 TXLNB MARCHF3 DMGDH ANAPC13 OTUD1 EGFL7 RAP2B RPTOR ZFAND3 WNT10A NOVA2 WDR36 TOX ATP5IF1 RFC3 RPN1 TDP1 GIGYF1 MARCHF9 PSMG3 RASGEF1B CTSD ATP6V1C2 RCC2 LIPG FGD2 GAS1 NOAZFP CAVIN4 TMEM35B TCEAL4 DUOX2 TRIM52 SMURF1 SLC48A1 ABCF1 IGDCC3 REXO2 BCL11B PACSIN3 DNAJB13 ADAM11 DNAJA4 AUH ICOS PRICKLE1 SLFN11 SPTLC2 CCDC18 SAMD5 RYK VGLL3 EFNB1 VRK1 MTF2 LRRC69 WSB2 ARRDC5 VCPIP1 CA13 IRF6 FBXW2 CSF3R SBK1 NEURL1B GPR88 CALML5 TSPAN31 ACTG2 DGKI ELL2 SMCHD1 IDE GNL3L SCLY XKRX KSR2 VHL RAB42 ARTN MYO18A CDC42SE2 DLEU7 NFIB COMMD1 TRIL MITF TEAD4 PRDM2 SMCP SETD3 ZSCAN25 MTRF1L TNFRSF8 DPH6 GJB7 ANKRD33B SYNGR1 BCAS1 FRK ODF2 PLBD1 WNT2B RAB8B PADI1 ZC3H7A CSNK1G2 VKORC1L1 ZNF282 ZNF333 ZBTB16 RIPK1 FGF18 SOS1 RNFT1 YWHAG URB2 ZFP2 MFAP3L PHF10 SERTAD2 LDAF1 SH2D1B SLC36A2 ATF6 THTPA COMMD2 GCC1 ADAMTS8 IRF2 STARD10 INHBA DACT1 EDEM3 MRPS30 ADORA3 BST2 MED4 CWC22 LONRF3 UGGT1 ANTXR2 DNAJB9 MID1 PLCXD3 NR1H4 ENTPD1 HEXA TP53INP1 AGT RIT1 OPHN1 SUDS3 MAP3K1 NPTN DRD5 RERG SLCO1C1 FGD5 UPF2 GADD45A SMARCC2 PTPRF MREG ATP6AP2 DTWD2 AKR1B1 TBC1D4 SPAG6 SLC4A1AP DTNB KLF13 CLEC3B SENP1 EHD4 WDR53 FLRT2 ZHX2 FMO5 ABHD17C NOL10 ICE2 DUS3L TFAP2A SCFD1 DACH1 PKHD1 CDH9 BRI3BP LRIG2 ACOT4 FBXL3 ATP12A RFC4 GABBR1 LRRC45 DPYD GSC2 MRPL17 KLF5 CYP20A1 BAZ1A CEACAM1 RBM26 SLC35E4 FIS1 BRD4 RPUSD4 ZBTB10 SPAG9 ATP11B KIAA0319L IER3 FOSL2 VPS54 SPON1 EIF2B4 CA9 PRPS1 INTS10 KTN1 RXRA IL6 WDR88 PDCL3 EIF4A3 SMTNL2 SLC1A2 CSPG4 ARHGAP5 DGCR2 OR2W1 ARHGEF5 CHL1 HAUS3 EGR2 CD19 CANX RNF32 HSPA14 JUP MAP2K3 SLCO4A1 CRNN TRAPPC8 RRP15 KCNMB3 RAPGEF1 TMEM108 ARHGAP32 SAMD4A CMTM8 TNKS2 PPIL3 CD226 MED13 PTCHD1 KLHL29 CALCOCO1 DHRS7B NABP1 PPM1F ARHGDIA RAB22A TMT1B TAPT1 CACYBP PCGF5 LHFPL7 TERF2IP BBX ZNF800 COL6A2 PEX11G MOGAT2 CPOX ENPP2 PODN HECA IL22RA1 TMEM278 ZBTB21 ACADL ITPA PRSS27 MAGI3 USP38 UEVLD RWDD1 FBXO36 SLC24A3 ATOX1 NFIX TAF2 LYSMD4 GPR157 INTU NHLRC1 FXR2 EXOC2 TOM1 SEPHS1 XRCC3 GTF2IRD1 SH3GLB1 TCF12 ENDOD1 ZNF7 SETBP1 ITSN1 HAS2 CCDC15 ITSN2 MARS2 RSPO1 SLC26A7 NR5A2 FHOD3 TLE1 PIGV KNL1 GNL2 UNC13C BRMS1L GDA RPTN TBC1D15 GPAM ZFYVE26 CTNNBIP1 SEMA7A SMAD2 GALNT9 RPAP2 NUP42 KCTD7 PLLP ERCC4 KDM4D CHD7 TRPM7 PRSS22 H2BC21 CACNA2D3 HEATR6 WDR87 SREBF2 TOB1 RAMAC ADCY5 CD9 ARID2 TMEM65 HK3 PPP3CA KAZALD1 MAPK13 KGD4 OXTR ARRDC1 ESYT2 RC3H1 MAP6 RIOK3 CDK9 LRP10 UGCG KRTAP3-3 SLC37A3 ARF4 SENP5 MEMO1 RPS9 TRAF6 RNGTT TEX2 VWA8 NOBOX NSUN3 MSRB3 CNIH4 PEX13 PENK SERPINB7 LSM5 PICALM ATAD1 YWHAZ SUPT20H PRKAB2 H2AC6 WDR43 PIAS3 DNM1 SMOC2 NAF1 ABHD6 SH2D4A TP53BP2 CAMK2N1 NOX1 NELFA CTHRC1 SPSB2 KRT18 WRN IL13RA1 KDM2A ZNF214 GCNT4 PIK3C2G NPC1 ITGA9 PTPN21 ZNF181 INF2 PPID ERI1 COMTD1 MYB GSPT1 ZC3H6 OCA2 GALNT7 GATAD2B IRX5 COL25A1 ZNF689 BICD2 MSL1 CAPN10 RALB FBLN2 TMPRSS11A GRAMD2B IFRD1 LIFR ZNF235 TRIM66 TNRC6A STYX MSANTD4 ATP1B3 NFKBIL1 CAB39L CCT6A VIRMA CRB1 TMEM216 PKP2 DOK6 UNK SMURF2 KRT13 EFNA5 AEBP1 SOX7 FBXO4 ANAPC10 CCN4 SELENOO TACSTD2 ARHGAP17 TMEM9 TOR3A KCTD17 ZDHHC7 IPO8 CDK5RAP2 POP1 EMC4 MCL1 GPR132 ING5 PPP2CB ZFP62 ZHX1 CRP MAP1LC3B SLC4A9 MLF2 AFF1 SYDE2 GGCX VSTM2B PCDH10 DYNC1H1 KIF13B CAMSAP2 CAPZA2 SRI CDKN1B TBX19 COG7 COX10 SPATA6 CHD6 COX7C EZH2 RELCH LMX1A NPTX1 EXD2 NUP210 PUS1 FOXN1 INSIG2 YPEL5 DCBLD1 CTNNB1 ADRA2A MIPEP FBXO7 GALC PKNOX1 CPSF2 ATXN7 P3H1 LYRM7 CPEB2 PTN PANX2 STAMBP CDYL2 ANKMY1 RARG TMEM38B TARBP1 KCTD15 STRN4 GJA1 OXR1 SINHCAF JAG1 LCP1 HSPE1 SETD2 TLNRD1 PLD1 SESN3 NDFIP1 BNC2 IVL CPNE7 PCDH17 C1D RHOBTB1 EIF2S2 ZBTB12 SLC7A11 NEO1 IFFO2 NUCB2 PHKB GTF2B REST TXNDC15 EHHADH TFEC GRSF1 ZNF516 DLX4 ANKS1B ATP6V1B2 CHEK1 HECW2 GJA5 EXOC1 STT3A N4BP2L2 SFRP1 ZDHHC12 PTPRG LZIC SAR1B CXCL13 CAMK1 ZBTB7B DCTN4 MAP3K12 DCLRE1B HNRNPDL ODF4 FHDC1 RBFA SPARC MAT2B NDST1 NCKAP1 PPP1R3A NCOR2 DYNC1LI1 PPP2R5A GNA14 KCNA3 LEKR1 PRDM1 COPS2 SGPP1 DDIT4 SUB1 TEAD1 CNDP1 KLHL21 PDHX MOCS1 MRGPRX2 PSMA4 CCT6B U2SURP RPL34 GNMT RIPK4 EGLN3 CHSY1 CLXN RMI1 MBTPS2 GDPD1 DDX18 ZC3H4 CATSPERG ARL6 ZNF74 PRR14 SSC4D KDM5B EIF2B5 MAP2K4 CYTH3 RAF1 CCDC51 SIX1 PBX1 NTRK3 FXYD4 MDFIC ZNF839 ST18 HES4 KRTAP12-2 GRIK3 MAB21L3 RAB32 H2AJ GCLM ZRANB1 ALKAL1 SMARCA2 POLR2K CHCHD7 URB1 PSMB1 SHANK2 UBE2S CHMP4C TRIM8 ADH5 DYNLL2 C2CD2 CHP2 POLD4 LRBA PPM1K TRPM3 PRRC1 TMEM164 LYPLA2 PCTP SOCS2 GABRP DDI2 GP1BA TSSK4 INO80C WNT5A COBL ATG4D SLC49A4 ID1 HDAC3 SLC1A1 TBC1D25 HK2 ANKRD46 SAP130 SHB EML1 PDE3A TSN FBXO17 TSC22D1 ZNF608 KIF14 TIPE3 HAVCR1 COPZ2 MKRN3 LPCAT2 HES1 AVPI1 PTGER3 RHOT1 DCUN1D4 PPP3R1 ALDH2 MB21D2 ACAD11 PAPOLG ANKRD26 YPEL2 HSD17B7 RILPL1 TRPV4 AMN1 SERPINB10 ATP5MC2 GALNT18 SLC22A15 DYNC1LI2 DYNLRB1 ATXN7L3 ZBED1 TESK1 HAAO GALNT2 TET2 GSTK1 SRY HOXB2 RIPK2 PELI2 SCML4 WDR4 CDK5RAP1 NUDT4 SLC37A1 IL10RB ZDHHC21 RAPGEF6 KCNIP1 ARV1 ODF2L STK32C GGNBP2 KLHL1 CBFB SLC9A1 NUP107 OLFML3 SLC35F5 CPNE8 RPP21 CDK15 DNAJB4 SNRPD3 DSG3 AK1 AHCYL2 TMEM45A TMEM95 YTHDF2 DIRAS2 MPEG1 SBSN UBE2D2 NCAM2 EFCAB5 EIF4G2 CYP26B1 ELF1 CA12 LRRC28 MACC1 ACTR3 TENT5A OTOR SENP2 OXSR1 GRHL2 ASCC3 EPS8L1 GTF2E2 LAMP1 PIN1 SPAG1 HRH2 SLC25A40 TXN2 CTXN3 MATR3 TKT SMAD4 ZNF550 TULP4 PPP1CA ARID4A PITPNC1 P2RY6 SHOC2 DGKH BARX2 KLHL31 ZBTB40 ARF6 RCHY1 GSTO1 ARPC1A CRACR2A KBTBD2 HCCS GPALPP1 ZNF43 TBC1D2 ZNF792 GNB1L UBAC2 TPCN2 RPS6KA1 ELF3 PATJ TNFSF12 PALMD ATP5F1A GLT1D1 UHMK1 DGUOK RPL3 PTS GJA3 CHIC2 NSDHL ABO BCOR OR2J2 SSX2IP GJA4 DHRS7 ISM1 SH3RF3 ZFX PDGFC BACH1 CLCN5 PUM3 CDC16 TCHP LY6E USE1 CRPPA TMPRSS2 MXRA5 MED18 UTRN CCDC183 CEP44 TMEM120B MCM3AP TENT5D CITED2 LRRC8C PPP1R2 NRARP DTWD1 ZNF326 WTAP ZBED5 MAP1S BRD9 SYT2 CASP1 PRKCD EFNA3 SMARCE1 TBC1D31 PAPPA2 LZTS1 ZNF770 INHBB MSC PCMTD1 KRTAP11-1 FUBP1 CYB5B KCNV2 TSC22D2 ARL14 GRHL3 PDSS2 SCEL TLN2 GPR107 CS BRI3 BCKDHB PFN1 PPP1R26 PDPN MCTS1 CYP8B1 RAB21 PRRX2 MCTP1 AFG2A NR1D2 TMEM134 ITGB1 IRX2 ETV3 DEDD CST3 ZC3H12C DIO2 TRIML1 ZNF507 ZFHX2 GDF7 ALKBH1 SORCS1 RGP1 ABT1 ZFAND2A SLC38A10 POLR2A PNMA2 GFI1 NFE2L3 NRBF2 SCAI ADAMTSL4 HDGF TLR3 GPNMB KIF1C AJAP1 CYP2U1 ZXDB PCDHB15 TMCO2 PCP2 CPM CNOT4 CSNK1A1 RSF1 SNCB USP10 PHF19 ANKRD33 TSHZ2 CIT KATNAL2 USP28 KCNN3 KCNMB4 SSPN HSPH1 RNF41 PRRG4 FBXO33 RPL30 RNASE7 DLL1 GRPR CCDC25 MYBL1 PPP1R36 RAPGEF3 DVL3 ITGB5 AMHR2 UBIAD1 SETD5 NUDT16 ABHD3 CASP8AP2 LAMP3 TUFT1 INTS4 COG3 NOS1AP TRIB1 SOCS5 TMEM35A UBQLN2 TLR10 RAB3C POLR3B PPM1A HJV FBXL18 HUWE1 PARD6G RNF180 STARD7 TCF20 GRID1 PGLS GDNF SPCS3 GALNT8 LZTFL1 GCGR GFPT1 ITPKB PPP1CB RPL13 FABP7 PABPC1L2A JAK2 DCTN1 NUCKS1 RNF2 PRKCE ODAD2 ZNF234 ZBED3 ATE1 ACAA2 TSC22D3 DMRTA1 CYCS ARHGEF28 KLHDC8B SERPINB5 RC3H2 GUCA2A SFT2D3 HECTD1 CTDSP1 RAB3GAP1 ENTPD4 ATPSCKMT RTTN CAMK1D VASP EIF4E MMP7 RNF103 ADGRG5 AEBP2 ADGRG1 USP24 MIA2 FKBPL BTBD3 FNDC3A USP4 FCHSD2 CREBL2 OBP2B HIPK3 CRK MGST1 ZNF804A RNF222 DYRK2 SLC36A3 RFTN2 TATDN2 FGL1 YARS2 ZNF638 LITAF EDARADD GPC6 COMT CUL1 RPL27A PAPLN SLC25A53 ROR2 HYCC1 NUAK1 SRSF12 ASPG JCAD DUSP10 ASH1L ZNF599 SLC30A1 FER MED26 CAT SPOCK2 ALDH5A1 APBA2 KPNA4 EEIG1 NDUFS5 ASRGL1 ZNF133 ARID1B SOX13 CCDC80 BNIP3L SPEF2 SEC24C SOX17 CACNA1I PRR9 YLPM1 DAB2IP AGO4 GPR151 TTC39B AMDHD2 CYFIP1 SLC28A3 SYT10 FBXO8 PHLPP1 ADCK1 MAP4K5 ADAMTS9 CYTH4 COPS5 ZBP1 PPM1D CFL2 SH3RF2 GNG4 TBL1X MIB1 RAD51C PDCD7 VAMP2 COPS3 LMCD1 PPP4R3B HSD17B6 DIP2B DUSP23 ANKRD17 HCFC2 RBBP5 PDZD2 MPP7 OR2T27 PROM2 UROD RPLP1 EMP3 SLTM IL20RA ALPK1 FGD4 ERCC3 SCYL1 AGTRAP ATP6V0A1 AP2S1 PDLIM4 BTF3 XTBD1 IKZF2 OGT TMC7 IST1 EMB GLI3 SRP19 RASGEF1C LRRD1 OSR2 PLEKHM2 PAFAH2 SH2B3 ANAPC5 ZBTB44 LRP5 KAT6A FLCN ABCD3 KRTAP16-1 MEGF9 EGLN1 EFHD1 PRDM10 CD84 TLE3 SLC18A1 ELP3 WASF2 LEPROTL1 CCND1 ELAC1 CC2D2B DRP2 SDC2 ZFYVE16 MOXD1 NUP50 ARL13A PLPP2 RAB11FIP5 GMDS HNRNPR CA6 EFR3B CDKN2C LMO4 POMP ASB7 NOTCH1 FEM1C PLCXD2 ABHD12B MAFB EFCAB11 MOS RHOBTB2 MSI2 MRPL19 F5 ZNF639 LEF1 LMAN2 UPRT PSEN1 WDR26 MGA COX11 PTGR3 UBAP1 CRIPT NPM1 DAO TIMM17A RNPC3 PON3 TCFL5 PACSIN1 BBOX1 CNTNAP2 TMPRSS11F NCCRP1 DCUN1D1 PPP2R3A PPP2R5E WDR31 PELI1 HLF STX7 SLF1 VAPA CLTC SLC9A9 PPP4R1 STN1 SSBP2 BTG1 ARG2 OR7D2 CNTROB NPFF UBE3C TGFA FBXO28 FAM161A HIPK2 ZFP36L1 ERGIC1 TMEM33 RALGAPA2 LENG8 FKTN PDGFB PTGFRN ARHGAP42 PCNA ARHGAP26 GTPBP4 SNX19 DUSP6 DRC8 KDM2B TWIST1 ANKRD31 TRIM33 HBP1 IWS1 CABP1 ALAS2 POLR1A FBXO32 OGFRL1 POLR1H FZD10 STON1 AFF3 TMEM177 DCK SLC6A5 PIWIL3 BCL2A1 AVL9 CYTH1 RGS13 MYOM2 POLR2M NEDD9 DTX4 FZD7 NDUFA9 FOXE1 WWTR1 KCMF1 ARMCX3 IFT74 UBE3D HDAC4 IL7 DDX27 TAF4B TMEM236 TMED7 UTY PHLDA1 MYSM1 ERBB4 PRPF38B SAMD12 PARP16 STAU1 ZRANB3 GPI KCNG3 CCT8 SYT4 LGALS7B XRCC2 ANKRD1 PLD3 TMTC1 FMOD ECE1 PDGFA APC ZNF518A VAV2 BCL2L10 HRH1 SPOPL ZNF706 CHFR GABPA NOX4 MSN OR13H1 CMTM3 KLF6 OR1K1 SLC17A5 POU2F1 VPS11 GMEB1 P4HA1 TPBG ADAMTS5 RBM25 TFRC HSPB1 CNNM3 SLC4A7 TMEM106A MYO1D TTYH2 SNX3 MTPAP CLEC2B SPATA2 AMER1 GALNT1 PEMT NUP35 GUCY2D GRM3 METAP1 RPL39 TBL1XR1 FAIM MFNG FREM2 ZCWPW2 KCTD20 VAMP4 ZNF394 CHST3 PIF1 PRR3 BCAS2 GDAP2 ABCA9 SHISA7 H3-5 PDGFD BMAL2 FXYD6 PPIC ETNPPL PTCH1 SOX5 STK32A PDK2 ZNF777 ARHGAP11A PPP1R15B MOB4 LGI2 PIK3R4 CRY2 TFAP4 BNC1 AMPD3 LHX2 CAST USP34 PTPRN2 ZNF436 H3-3A CD1A RAB12 LBR STIM2 TMCO6 KIFC1 WASL MAFK USP6NL CD177 TMEM42 TSKU KPRP AAGAB SENP6 UBE2E3 MOB1B CDKN2AIP HIF1AN EPAS1 ECM1 SNN EEPD1 EPHB6 GATA3 MSI1 ZNF527 GALNT6 PRKRIP1 COL12A1 CPAP MARCHF5 ZCCHC7 CEP170B FAF1 SUV39H1 KCNJ2 PELP1 TLE4 MPHOSPH6 CALCRL KIF16B NPNT TOB2 GOLM2 ZNF23 PTP4A1 MCM3 ABCC4 PARD3 ZMAT2 MAP1LC3C WNK1 TRMT11 MAN1A2 BTG3 SLC11A2 ATXN2L KIF26B MATN1 VCPKMT HCAR1 KIF2A PDPK1 LYPD3 UCK2 N4BP2 ENSA RNLS ZC3H15 ISG15 PRR13 SETD4 ACBD6 ASAH2 RAB7A JAK1 PRDM4 KCNJ15 MINPP1 NDFIP2 PROC CTNNA3 SLC31A2 ABCC1 DCN RAB33B AQP11 SCLT1 FABP9 FDX1 ARL1 IER3IP1 TSPYL1 SH3BGRL SRP9 KDM7A MAN2A1 EPRS1 FOS ZSWIM6 RABGGTA CD244 DERL1 ZRANB2 ANKRD28 PLEKHG3 YIPF5 OR52B2 SHROOM1 CHD1 SLC25A11 IFITM2 LDB2 TTC39A CFAP45 MRPS23 RAB38 FANCL FAM89A IRX1 TIAM1 ZNF85 RAD23B SLC4A8 DIAPH2 MEF2A ATP6V1E1 TNRC18 RIOK1 SUPV3L1 CCR7 SCAF8 MRTFB MRPL32 CBLC GPCPD1 PLA1A CCNYL1 GRIN1 VBP1 ARL4A RAD51B DYRK1A TIMCC LAMTOR5 PKIB SLAIN2 DRC5 RPS5 CEP72 ZNF684 KRT36 IKBKG PTPA RPS23 BAHCC1 NFAM1 PARD6B RBBP6 ADGRL4 URM1 ATG10 IFT54 GJB4 EMX2 WWC1 SNRPB IMPA1 SNRPA1 EXOC3L4 MLLT10 RTP1 UACA OR10AD1 SLC19A3 KRT9 CENPQ ZNF84 ZC3H7B SYTL5 SNX13 GPR39 HAUS4 PLXNB1 KRT17 FGF8 TRAM1L1 NFASC BLCAP SLC25A25 VWA5B2 CCT8L2 IPO5 NOC3L RASA1 PTPN3 LARGE1 VSTM1 PIP4P1 TMEM74 FBXW12 LSM4 PON1 SSR1 PDE10A CENPH MBNL3 COX20 WDR44 VSIG8 MRPL13 PIM3 SETD7 KRT23 ITM2B PTPN13 OSTM1 MAPKAPK2 CACNA1B AURKAIP1 CDH6 MTPN TMEM114 SNX24 USP37 STX4 DISC1 NAGK MOG ETNK1 PAQR8 FOXR2 CSMD3 COMMD6 EIF1B ACP2 CEBPD SLC25A46 ASPRV1 CRAMP1 FAABTP AHCY ZC3H13 LRRC20 CBLL1 HDAC2 ELP2 MRPS24 SYTL4 COXFA4 MEGF11 MRPL3 ATAD2B IGF2BP2 RBM3 LRRC36 VPS41 WSCD1 ZNF572 CYP2S1 PAG1 KIF21A GCNT2 MDFI DBNDD2 TGFBR3 GTF2H4 APOLD1 STT3B DNASE1L1 AS3MT YEATS4 PSMD4 MEF2D ZNF362 JPT1 INTS6 JAG2 IRF2BPL THAP12 PSMD2 CAVIN1 CREG2 PSMD1 SUZ12 GPR63 USP25 DENND2B NCR3LG1 LRRC14B SACK1F FAM111B FASTKD2 MAPKAPK3 PRRT1 PMVK DIO3 FLAD1 POLM RHAG CSNK2A1 SYNJ2BP B3GNT6 GTF2H5 COPS8 TRIM17 POFUT3 PFKM BICRAL ATM MIX23 PHOX2A STX11 LRRC3B TSPAN15 STRN GRXCR1 CPE OR5F1 MESD UBE2U SLC25A13 SUCLG2 PLCG1 BLVRA MGAT4B PUS7 HERC3 RAB11FIP3 MRPS9 ZNF648 FBXO25 ALDH4A1 SNRPD1 FOXP2 SOWAHB TLK2 SNX12 SOST MAGI2 FGD1 SUSD6 MAP4K3 CLIC5 EFNB2 RPS24 PHF13 SLCO3A1 PDIA4 LHFPL3 ZBTB7C KCNK18 QTMAN IRF4 RHOU GLP1R HSP90AB1 UBE3A DSEL MAX COG2 P4HA3 YTHDC1 ZNF821 MARCKS HDDC3 CLEC19A SPMAP2 OTUB1 NPPB RNF135 SLC25A17 SOX4 ASCC2 IL37 LRRC1 NSUN6 RAMP3 LAMP2 CALM3 CNNM2 RRAGC TRIM25 CELSR2 NUP85 ENDOV EED CLDN3 MBD5 PAWR SLC25A35 RASSF3 PHIP RXFP2 SFT2D2 RHOV BDH1 GOLPH3 APPL1 DNAJB1 TCTA CMKLR2 ITGB1BP2 UBL3 RGMB MRPL22 TMEM39A CCDC3 NHSL1 FAM43A
Column: 1471-2164-14-789-S3.xlsx-Tabelle1-nearest_neighbour
Caption: protein coding transcripts (1.1%, Additional file 2) and 4,948 potentially ncRNA (45.5%, Additional file **3**)  Additional file 3Unknown bovine skin transcripts predicted to possess protein noncoding potential. Position: mapping position on the bovine genome assembly (UMD3.1); nexon: number of exons; cpat, cpc: scores for coding potential [55,56]; nearest_neighbour: nearest neighbouring locus; distance_neighbour: distance of the respective transcript to the nearest neighbouring gene  Click here for file

Paper: PMC3833843
